Paper: PMC7716481
Source: Rummagene, which extracts columns of genes from supplementary tables. Genes are given as human symbols even where the study used another organism, and not in the table's order.

Column: 13287_2020_2043_MOESM4_ESM.xlsx-cluster0-Cluster_Cluster_0_Cell_cycle_assignment_G2M_S_lo
Caption: BM-derived MSCs into 7 clusters each, and the PB-derived MSCs into 10 clusters (Fig. **4**)  Additional file 4
Genes (13): CCN5, CDC42EP3, CST3, DPT, EIF4EBP1, INSC, ISLR, ITGBL1, LMO7, MEF2C, MFAP2, NUPR1, OGN

Column: 13287_2020_2043_MOESM4_ESM.xlsx-cluster2-Cluster_Cluster_2_Cell_cycle_assignment_G2M_S_lo
Caption: BM-derived MSCs into 7 clusters each, and the PB-derived MSCs into 10 clusters (Fig. **4**)  Additional file 4
Genes (15): ACTG2, CCL26, CCN2, CCND1, CGA, CNN1, COL11A1, F3, ISOC1, LMOD1, SERPINE1, TAGLN3, THBS1, TNFRSF12A, VCL

Column: 13287_2020_2043_MOESM4_ESM.xlsx-cluster6-Cluster_Cluster_6_Cell_cycle_assignment_G2M_S_lo
Caption: BM-derived MSCs into 7 clusters each, and the PB-derived MSCs into 10 clusters (Fig. **4**)  Additional file 4
Genes (133): AARS1, ACSF2, ADH5, ALDH7A1, ALDH9A1, ANGPTL4, ANXA1, ANXA2, ANXA5, APP, ASNS, ASPH, ATP5F1B, ATRAID, BRIX1, CA2, CALR, CCT5, CCT7, CCT8, CD9, CDC123, CTNNB1, CTSA, CTSK, CTSS, CTSV, DARS1, DCN, DDOST, DDX1, DDX5, DHRS7, DPT, DYNC1LI2, ECM1, EFEMP1, EIF4A1, EMC2, EPHX1, ERP44, ETFA, EXOC7, FDFT1, GLA, GLB1, GSN, GSTM3, GTF2B, HAT1, HBP1, HEXB, HNRNPH2, HNRNPM, HPF1, HSD17B4, HSP90AA1, HSP90B1, HSPA1A, IDH3G, ILF2, LAMP2, LAPTM4A, LDHA, LMNA, LRRC17, LUM, MAGED1, MAGED2, MVP, NAGK, NDUFA9, NDUFS2, OLFML2B, OLFML3, OMD, OS9, P4HA2, PCOLCE, PDCD4, PDIA3, PDIA6, PEPD, PHGDH, PIGK, PIGT, PKM, PLAT, PLBD1, PLTP, PPP2R1A, PRDX1, PRDX2, PRKAR1A, PRKCSH, PSAP, PSMA4, PSMA6, PSMC1, PSMC2, PSMC4, PSMD1, PSMD2, PSMD4, PTN, RARS1, RBM42, RPN1, RPN2, RSL1D1, S100A3, SCFD1, SCPEP1, SELENBP1, SERPINB8, SERPINF1, SKIC8, SMU1, SQSTM1, SUCLA2, SUGT1, TCN2, TIMP1, TM9SF2, TMBIM6, TMEM59, TUBA1A, TUBB4A, UBB, UBC, UCHL1, UQCRC2, UTP3

Column: 13287_2020_2043_MOESM4_ESM.xlsx-cluster3-Cluster_Cluster_3_Cell_cycle_assignment_G2M_S_hi
Caption: BM-derived MSCs into 7 clusters each, and the PB-derived MSCs into 10 clusters (Fig. **4**)  Additional file 4
Genes (25): ACTG2, ADORA2B, ATP2B1, BDNF, CHRDL1, FBLN1, FBLN2, FILIP1L, GM2A, LDB2, MED30, MFAP2, MGARP, RABGAP1L, RNF115, S100A4, SERPINB6, SLC68A1, SPX, THBS1, THBS2, TMEM45A, TNNT1, TSPAN12, TSPO

Column: 13287_2020_2043_MOESM4_ESM.xlsx-cluster4-Cluster_Cluster_4_Cell_cycle_assignment_G2M_S_hi
Caption: BM-derived MSCs into 7 clusters each, and the PB-derived MSCs into 10 clusters (Fig. **4**)  Additional file 4
Genes (13): CCL26, CDCA3, CDKN3, COL8A1, CYP1B1, DLX5, GAS1, GJA1, JAM2, PLA2G7, PTN, SNAI2, SRGN

Column: 13287_2020_2043_MOESM4_ESM.xlsx-cluster5-Cluster_Cluster_5_Cell_cycle_assignment_G2M_S_hi
Caption: BM-derived MSCs into 7 clusters each, and the PB-derived MSCs into 10 clusters (Fig. **4**)  Additional file 4
Genes (33): ACTA2, AEBP1, CCL26, CCN2, CDO1, COL11A1, COL12A1, COL4A1, COL8A1, CST3, CTHRC1, CYSTM1, DAB1, EAF2, EDIL3, EPAS1, FHOD3, GJA1, ITGA4, JAM2, LIMS2, LTBP1, MYL9, NID1, NSG1, PLAU, PTN, SDC2, SLIT2, SYTL2, TAGLN3, TIMP3, WDR86

Column: 13287_2020_Article_2043.nxml--Abbreviation
Caption: determine fold change in transcripts of interest, and data were analyzed, as previously described [4**1**]  Primers used for RT-PCRJAM2CXCL6ADMIGFBP5MGLLASPNCRABP2B2M
Genes (8): ADM, ASPN, B2M, CRABP2, CXCL6, IGFBP5, JAM2, MGLL

Column: 13287_2020_2043_MOESM3_ESM.xlsx-cluster1-Cluster_Cluster_1_Cell_cycle_assignment_G2M_S_lo
Caption: identify differential gene expression patterns across clusters independent of cell cycle classification (Additional files **3**)  Additional file 3
Genes (29): ACTA2, ACTG2, ACTN1, BNIP3, CALD1, CCN1, CFL2, CNN1, COL12A1, COXFA4L2, DES, F3, FABP3, GEM, GLIPR1, IGFBP5, ISOC1, LIMS2, LMOD1, MYL9, NEXN, PALLD, SERPINE1, TAGLN, THBS1, TPM1, TPM2, VCL, WFDC1

Column: 13287_2020_2043_MOESM3_ESM.xlsx-cluster6-Cluster_Cluster_6_Cell_cycle_assignment_G2M_S_hi
Caption: identify differential gene expression patterns across clusters independent of cell cycle classification (Additional files **3**)  Additional file 3
Genes (13): ACTG2, BARD1, CCND1, CKS2, FABP5, FHL2, MCM5, PHLDA2, PRSS23, TCF19, TOP2A, UBE2C, UHRF1

Column: 13287_2020_2043_MOESM5_ESM.xlsx-cluster3-Cluster_Cluster_3_Cell_cycle_assignment_G2M_S_lo
Caption: a phenomenon that has been previously reported in scRNA-seq studies profiling cells in culture [**5**]  Additional file 5
Genes (9): CA2, CH25H, ERRFI1, IFITM5, LRRC17, PHLDA2, S100A1, TCF7, TIMP3

Column: 13287_2020_2043_MOESM5_ESM.xlsx-cluster4-Cluster_Cluster_4_Cell_cycle_assignment_G2M_S_lo
Caption: a phenomenon that has been previously reported in scRNA-seq studies profiling cells in culture [**5**]  Additional file 5
Genes (87): ACSF2, ACTA2, ADH5, ANXA1, ANXA2, ANXA5, ASNS, ASPH, ATP5F1B, CARS1, CCT5, CCT8, CD9, COPB2, COPS5, CTNNB1, CTSV, DCN, DDOST, DDX1, DHRS7, DNAJA1, DYNC1LI2, EIF4A1, EIF4A3, EPHX1, ERP44, ETFA, FARSB, GLB1, GSN, HEXB, HSP90AA1, HSP90B1, HSPA9, INPP4A, ITM2B, LAMP2, LAPTM4A, LDHA, MAGED1, MAGED2, MGP, MPP1, MRPS31, MVP, NDN, NOP58, NUCB2, OLFML3, OMD, P3H1, P4HA1, P4HA2, PCOLCE, PDIA3, PDIA5, PDIA6, PFKP, PHGDH, PIGK, PKM, PLTP, PRKCSH, PRMT1, PSMA4, PSMA6, PSMC2, PSMC4, PSMD4, PSMG1, PUF60, RARS1, RPN1, RPN2, SCFD1, SELENBP1, SERPINF1, SERPINH1, SLC38A5, SMU1, TCP1, TIMP1, TM9SF2, TUBA1A, UBB, UTP3

Column: 13287_2020_2043_MOESM5_ESM.xlsx-cluster5-Cluster_Cluster_5_Cell_cycle_assignment_G2M_S_lo
Caption: a phenomenon that has been previously reported in scRNA-seq studies profiling cells in culture [**5**]  Additional file 5
Genes (6): ALDH1A3, CCL2, CCL7, IER3, NFKBIA, SOD2

Column: 13287_2020_2043_MOESM5_ESM.xlsx-cluster8-Cluster_Cluster_8_Cell_cycle_assignment_G2M_S_lo
Caption: a phenomenon that has been previously reported in scRNA-seq studies profiling cells in culture [**5**]  Additional file 5
Genes (16): CAV1, CCL26, CEP128, COXFA4L2, DPYSL3, ENO3, GNL2, ID1, MGP, NSG1, SFRP1, SH3BP5, TAGLN, TFPI2, THBS1, THBS2

Column: 13287_2020_2043_MOESM5_ESM.xlsx-cluster9-Cluster_Cluster_9_Cell_cycle_assignment_G2M_S_lo
Caption: a phenomenon that has been previously reported in scRNA-seq studies profiling cells in culture [**5**]  Additional file 5
Genes (47): ACSL5, ALDH1A3, B2M, CASP4, CCL2, CCL7, CTNNAL1, CTSK, CTSS, ECM1, EPSTI1, GBP1, GLUL, IFI27, IFI35, IFI44L, IFI6, IFIT5, IRF1, IRF9, ISG15, LAP3, LGALS3BP, LY6E, MMP25, NMI, NUB1, PARP14, PARP9, PSMB10, PSMB8, PSMB9, PSME2, QKI, RIGI, RNF213, SERPINB8, SERPING1, SOD2, SQSTM1, STAT1, TAP1, TAP2, TAPBPL, TIFA, TIMP3, WARS1

Column: 13287_2020_2043_MOESM5_ESM.xlsx-cluster6-Cluster_Cluster_6_Cell_cycle_assignment_G2M_S_hi
Caption: a phenomenon that has been previously reported in scRNA-seq studies profiling cells in culture [**5**]  Additional file 5
Genes (50): ACTG2, ALCAM, ANO6, AVPI1, BDNF, BIRC2, BMAL2, CCL2, CCL26, CCL7, CCN2, CCND1, CDKN1A, CFL2, CKS1B, CKS2, DDAH1, ENAH, EXT1, F3, GNG2, HAS2, ID1, ID3, KRT1, LAMC2, MGLL, MMD, NEXN, NMNAT2, PRKCI, PRR7, PRSS23, PXDN, RAB24, RNF149, SERPINE1, SLC20A1, SLC68A1, SMTN, SPX, SRXN1, THBS1, TNFRSF12A, TSPAN5, UBE2C, UGCG, VCL, VEGFC, XPO1

Column: 13287_2020_2043_MOESM5_ESM.xlsx-cluster7-Cluster_Cluster_7_Cell_cycle_assignment_G2M_S_hi
Caption: a phenomenon that has been previously reported in scRNA-seq studies profiling cells in culture [**5**]  Additional file 5
Genes (32): ASNS, CA9, CD9, CRABP2, CYP51A1, DCN, EBP, EIF3I, EMP1, FABP3, FDPS, FOS, GSN, LAPTM4A, LBH, LRRC17, LUM, MRPS22, MXRA8, NUPR1, OLFML3, PHGDH, PLEKHA5, PRKCSH, PTN, SERPINF1, SHMT2, SRPX, TGFB3, TMEM119, TYMP, VIM

Column: 13287_2020_2043_MOESM1_ESM.xlsx-ATMSC-AT-derived_MSCs
Caption: We detected 37, 35, and 20 differentially expressed genes (log2 fold change greater than **1**)  Additional file 1
Genes (31): ABI3BP, ADM, APBB1IP, ATF5, CCN5, CD248, CHRDL1, COXFA4L2, CTNNAL1, DES, EFEMP1, EIF4EBP3, EPSTI1, FAH, FBLN1, FILIP1L, FKBP11, FOXS1, GEM, IGFBP2, IGFBP4, IGFBP5, MFAP4, MGP, NUPR1, OGN, OSR1, PID1, SVEP1, THY1, TIMP1

Column: 13287_2020_2043_MOESM1_ESM.xlsx-BMMSC-BM-derived_MSCs
Caption: We detected 37, 35, and 20 differentially expressed genes (log2 fold change greater than **1**)  Additional file 1
Genes (30): CCL2, CCN2, CDKN2A, CGA, COL8A1, COL8A2, CTSK, CYP1B1, EDIL3, ENAH, EPAS1, FAM20A, FHL2, FZD1, GJA1, ITGA4, JAM2, MARCKS, MGLL, NSG1, NUDT4, PALLD, PON2, PRSS23, PRSS35, RARRES1, SLC38A2, TAGLN3, TIMP3, WDR86

Column: 13287_2020_2043_MOESM1_ESM.xlsx-PBMSC-PB-derived_MSCs
Caption: We detected 37, 35, and 20 differentially expressed genes (log2 fold change greater than **1**)  Additional file 1
Genes (16): ADIRF, ALDH1A3, ALPL, ASPN, COL6A3, CRABP2, MGP, MSX1, PHLDA2, PRXL2A, SGCG, TCF7, TGFB3, TNC, TUBB2B, WFDC1
